Source: Rummagene, which extracts columns of genes from supplementary tables. Genes are given as human symbols even where the study used another organism, and not in the table's order.

Genes (10): CCL2, FOS, IL1B, IL6, JUN, MMP9, RPS27A, SPP1, UBA52, UBC
Column: peerj-09-12682-s014.xlsx-Sheet1-Unnamed_1
Caption: Top 10 in PPI ranked by Degree method were listed  Click here for additional data file

Paper: PMC8711282
